Source: Rummagene, which extracts columns of genes from supplementary tables. Genes are given as human symbols even where the study used another organism, and not in the table's order.

Genes (36): ACP6, ADA, ADH7, AHSP, ANXA6, BBS1, C7orf25, CA13, CENATAC, CKAP4, CLXN, COG6, DEPP1, EPS8L2, ERH, ERP27, F8A1, GCA, GHDC, HNMT, HSPA13, HSPA6, IFNA1, IFNA14, INF2, KCNIP1, MAPRE2, MYLK, NDE1, PKLR, PRH1, SAMD11, SPATA20, THOC1, VMAC, XAF1
Column: pnas.2321794121.sapp2.pdf-4-Unnamed_0

Genes (58): ACP6, ADA, ADPGK, AHSP, AK2, ANXA6, ATP4A, C7orf25, CA13, CARD9, CBLN1, CCDC102B, CENATAC, CHRDL2, CKAP4, CLXN, COG6, CPNE8, DEPP1, EPS8L2, ERBB2, ERH, EVI5L, F8A1, FUT8, GANAB, GHDC, GRIPAP1, HNMT, HSPA13, HSPA1A, HSPA6, IFNA1, IFNA6, INF2, KCNIP1, KRT1, LRATD1, MAPRE2, MCPH1, METTL21C, NBPF3, NME5, PRH1, PTEN, RABL6, RMDN3, RO60, RXRA, SAMD11, SCAI, SPATA20, TBL1XR1, TGM4, THOC1, TP63, XAF1, ZBTB6
Column: pnas.2321794121.sapp2.pdf-4-KJ902006

Genes (22): ACTN4, AKR1A1, ATG4C, CLIC4, CTNNA1, GPI, HIKESHI, ITPRID2, KBTBD7, KRT12, KRT16, NBPF1, NBPF15, NMD3, PCTP, RBM38, SH2D1A, TACC1, THEM4, TPM2, UBE2D3, UPP2
Column: pnas.2321794121.sapp2.pdf-5-RMDN3_RRM1

Genes (8): DHX34, ENDOV, FADS6, LEMD1, RAD51B, RELB, ZC3H4, ZNF717
Column: pnas.2321794121.sd01.xlsx-Supplementary_Table_1-Supplementary_Table_1_Nonsynonymous_homozygous_variants_detected_in_P1

Genes (8): ANO5, CACNA1G, H2BW1, LIMD1, RTL8A, SARM1, SIRPB1, SMARCA1
Column: pnas.2321794121.sd01.xlsx-Supplementary_Table_2-Supplementary_Table_2_Nonsynonymous_homozygous_variants_detected_in_P1

Genes (10): ARSD, KCNN3, LIMD1, MYBBP1A, RELB, SARM1, SLC67A2, TMPRSS13, UBXN11, VPS13D
Column: pnas.2321794121.sd01.xlsx-Supplementary_Table_3-Supplementary_Table_3_Nonsynonymous_possible_compound_heterozygous_variants_detected_in_P2

Paper: PMC11406260
